Paper: PMC12558343
Gene lists read by software from the paper's tables and supplementary files (Rummagene). Names were converted to human gene symbols, whatever the organism studied; row order is not kept.

Column: medi-104-e45398.nxml-Table_2-Gene_symbol
Genes (10): MCL1, KAT6A, PTGS2, MDM2, KMT2C, VEGFA, HERC2, RNF6, HUWE1, KMT2A
